Paper: PMC9968941 (part 1 of 3)
Source: Rummagene, which extracts columns of genes from supplementary tables. Genes are given as human symbols even where the study used another organism, and not in the table's order.

Column: Table2.XLSX-up_cancer_vs_normal-Gene_Name
Caption: Click here for additional data file
Genes (1909): A2ML1, AADAT, ABCA12, ABCA13, ABCB6, ABCC1, ABCC2, ABHD12B, ABLIM2, ABTB3, ACAN, ACBD7, ACD, ACSL6, ACTL10, ACTL8, ACTR3B, ACTR5, ADA, ADAM12, ADAM32, ADAM8, ADAMTS12, ADAMTS14, ADAMTS2, ADAMTS6, ADAMTS7, ADAMTSL2, ADAMTSL5, ADAT2, ADCY3, ADGRG1, ADH4, ADISSP, ADRA2C, ADRM1, AEN, AGAP3, AGRN, AGT, AGTRAP, AHCY, AHSG, AJUBA, AKR1C4, AKR1E2, ALB, ALDH3B2, ALDH4A1, ALG3, ALKAL1, ALKBH2, ALPG, ALPK2, ALPK3, AMBP, AMH, AMPD2, ANGPT2, ANKRD13B, ANKRD13D, ANKRD18A, ANKRD36, ANKRD36B, ANKRD36C, ANKS6, ANKZF1, ANLN, ANO1, ANO9, ANOS1, ANTKMT, ANXA10, ANXA3, AP1S3, AP3M2, APCDD1, APLN, APOA2, APOC1, APOH, APOLD1, AQP5, AQP9, AREG, ARFGAP1, ARHGAP33, ARHGAP39, ARHGEF19, ARHGEF38, ARHGEF39, ARID3A, ARMC10, ARMC2, ART3, ARVCF, ASB9, ASCL2, ASCL5, ASF1B, ASGR1, ASGR2, ASIC1, ASIC3, ASNS, ASPHD1, ASPM, ATAD2, ATAD3A, ATAD3B, ATAD3C, ATAD5, ATAT1, ATG9B, ATIC, ATP11A, ATP2A1, ATP6V1C2, ATP6V1E2, ATXN7L2, AUNIP, AURKA, AURKB, AXIN2, AZGP1, B3GNT4, B4GALNT4, B9D1, BAAT, BACE2, BAMBI, BATF, BBC3, BBLN, BCL2L1, BCL2L12, BDNF, BEAN1, BFSP1, BGN, BHLHE40, BICD1, BICDL1, BID, BIRC5, BIRC7, BLM, BMAL2, BMP4, BMP7, BOP1, BRAT1, BRCA1, BRCA2, BRICD5, BRIP1, BRIX1, BRSK2, BTBD16, BTBD19, BTNL9, BUB1, BUB1B, BYSL, C16orf46, C2, C20orf204, C2CD4A, C2CD4B, C2CD4D, C2orf15, C4BPA, C4BPB, C5orf34, C6orf141, C6orf15, C9, CA9, CACNA1D, CACNA1E, CACNG4, CACNG8, CAD, CADPS, CALB1, CALCA, CALCB, CALML3, CAMKV, CAPN12, CAPS, CARD14, CARMIL3, CARS2, CBARP, CBFB, CBLIF, CBLN1, CBX2, CBX3, CBX4, CBX8, CCDC150, CCDC170, CCDC187, CCDC74A, CCDC78, CCDC85B, CCDC86, CCDC88B, CCL20, CCL24, CCL26, CCL3L3, CCN4, CCN6, CCNA2, CCNB1, CCNB1IP1, CCNB2, CCND1, CCNE1, CCNF, CCNI2, CCNL2, CCNO, CCNP, CCSAP, CCT2, CCT3, CCT6A, CD276, CD44, CD46, CD55, CD70, CDC20, CDC25A, CDC25B, CDC25C, CDC45, CDC6, CDC7, CDCA2, CDCA3, CDCA4, CDCA5, CDCA7, CDCA8, CDH11, CDH16, CDH24, CDH3, CDH6, CDK1, CDK2, CDK4, CDK5RAP1, CDKN2A, CDKN3, CDR2L, CDT1, CEACAM6, CEBPB, CECR2, CEL, CELSR1, CELSR3, CEMIP, CENPA, CENPE, CENPF, CENPH, CENPI, CENPN, CENPP, CENPW, CEP250, CEP55, CEP72, CFAP119, CFAP157, CFAP20DC, CFAP251, CFAP263, CFAP45, CFAP92, CFB, CFI, CGAS, CGREF1, CHAC1, CHAF1B, CHCHD6, CHD7, CHEK1, CHI3L1, CHPF, CHST4, CHSY3, CHTF18, CIBAR1, CILP2, CIMIP2C, CIP2A, CIT, CITED1, CITED4, CKAP2, CKAP2L, CKMT2, CKS1B, CKS2, CLBA1, CLCN4, CLCN5, CLDN1, CLDN10, CLDN14, CLDN16, CLDN18, CLDN2, CLDN9, CLEC5A, CLIC3, CLPB, CLSPN, CMSS1, CMTM7, CMTM8, CNIH3, CNN2, COCH, COL10A1, COL11A1, COL11A2, COL12A1, COL1A1, COL1A2, COL22A1, COL27A1, COL2A1, COL3A1, COL4A1, COL5A1, COL5A2, COL5A3, COL7A1, COL8A1, COL9A1, COL9A2, COL9A3, COMP, COMT, CORIN, COXFA4L2, CPAP, CPLX1, CPN1, CPNE1, CPNE7, CPXM1, CRABP2, CREG2, CRIPTO, CRP, CRYZL2P-SEC16B, CSAG1, CSE1L, CSF3, CSMD2, CST1, CST2, CST6, CTHRC1, CTLA4, CTPS1, CTSH, CTSV, CTTNBP2, CTU1, CTU2, CXCL1, CXCL11, CXCL17, CXCL2, CXCL3, CXCL5, CXCL6, CXCL8, CXXC5, CYP24A1, CYP27B1, CYP2D7, CYP2E1, CYP2S1, CYP2W1, CYP39A1, CYP4F3, CYP4X1, CYSRT1, DACH1, DBF4, DBF4B, DBNDD1, DCAF13, DCDC2, DCUN1D5, DDIAS, DDIT4, DDN, DDX10, DDX11, DDX21, DDX27, DDX31, DDX39A, DDX55, DDX56, DEPDC1B, DGAT2, DHCR7, DHRS2, DHX34, DIAPH3, DIO2, DIO3, DKC1, DKK1, DKK4, DLEU7, DLGAP5, DLX3, DLX6, DMBX1, DMKN, DMRTA2, DNA2, DNAAF11, DNAAF3, DNAAF5, DNAH10, DNAH14, DNAH2, DNAH5, DNAJC2, DNASE1L2, DNMT3B, DNTTIP1, DOK7, DPCD, DPEP1, DPH7, DPP7, DRD2, DRD4, DSC3, DSCC1, DSG3, DSG4, DSN1, DTD1, DTL, DTNB, DTYMK, DUOXA2, DUS3L, DUS4L, DUSP14, DUSP15, DUSP2, DUSP4, DYNLT2, E2F1, E2F5, E2F7, EBPL, ECE2, ECEL1, ECT2, EDAR, EDNRA, EEF1AKMT1, EEF1E1, EEPD1, EFNA3, EGFL6, EIF2S2, EIF2S3B, EIF3B, EIF4EBP1, EIF5A2, ELF5, ELFN1, EME1, EME2, EMX1, EN2, ENC1, ENGASE, ENTR1, EPDR1, EPHA1, EPHB2, EPHB3, EPHB4, EPHX3, EPHX4, EPOP, EPYC, ERCC6L, EREG, ERFE, ERICH2, ERP27, ERV3-1, ERVMER34-1, ESM1, ESPL1, ETV4, ETV5, EVA1A, EVPL, EVX1, EXO1, EXOSC2, EXOSC4, EXOSC5, EXOSC7, EXOSC8, EYA1, EZH2, F12, F2, F2R, F2RL2, F5, F7, FADS1, FADS2, FADS3, FAM111B, FAM169A, FAM174C, FAM222A, FAM227A, FAM241B, FAM53A, FAM89A, FANCA, FANCB, FANCD2, FANCI, FAP, FASN, FBF1, FBL, FBXL16, FBXL6, FBXO16, FBXO2, FBXO41, FCGR3A, FCHO1, FCN3, FERMT1, FEZF1, FGA, FGB, FGF18, FGF19, FGF20, FGFR4, FGFRL1, FGG, FGGY, FGL1, FIBCD1, FIGNL1, FIRRM, FJX1, FKBP10, FMO3, FNDC10, FNDC11, FOLR1, FOSL1, FOXA2, FOXC1, FOXC2, FOXD1, FOXJ1, FOXM1, FOXO6, FOXP3, FOXP4, FOXQ1, FOXRED2, FOXS1, FPGS, FPR2, FREM1, FRMD5, FSCN1, FSTL3, FSTL4, FTSJ1, FUT1, FXYD5, FZD10, FZD3, FZD9, GABRA3, GABRA4, GABRD, GABRE, GABRP, GAD1, GAL, GALK1, GALNT6, GALNT9, GARIN5A, GARS1, GAS2, GATA4, GC, GDF10, GDF15, GDPD5, GFUS, GGCT, GGH, GINS1, GINS2, GINS4, GJB3, GJB4, GJB5, GLA, GLS2, GLYATL1, GMPR, GNA15, GNB1L, GNG4, GNL3, GOLGA7B, GOLGA8A, GOLGA8B, GOLT1A, GPC2, GPCPD1, GPR143, GPR157, GPR180, GPR19, GPR3, GPR4, GPR84, GPSM2, GPT2, GPX2, GRAMD1A, GRAMD2A, GRB7, GREB1, GREB1L, GRHL1, GRHL3, GRIN2B, GRIN2D, GRINA, GRIP2, GRM8, GRP, GRPEL2, GRPR, GSDMA, GSTP1, GTF2F2, GTF2IRD1, GTF3A, GTPBP3, GTPBP4, GTSE1, GYG2, GZMB, H1-3, H1-4, H1-5, H2AC14, H2AC20, H2AC25, H2AC7, H2AX, H2BC10, H2BC11, H2BC13, H2BC15, H2BC17, H2BC18, H2BC7, H2BC8, H2BC9, H3C2, H3C3, H3C4, H3C7, H3C8, H4C2, H4C3, H4C4, H4C5, HABP2, HACD3, HAGHL, HAMP, HAPLN3, HASPIN, HAUS5, HAUS6, HAUS7, HCAR1, HCAR2, HCAR3, HCN1, HEATR1, HECW1, HECW2, HELLS, HELZ2, HENMT1, HEPHL1, HES4, HES6, HGH1, HILPDA, HJURP, HM13, HMGA1, HMGA2, HMMR, HOMER1, HOXA9, HOXB6, HOXB8, HOXC11, HOXC6, HP, HPD, HPDL, HPN, HPX, HRG, HROB, HS3ST3A1, HS6ST2, HSF4, HSP90AB1, HSPA4L, HSPA6, HSPD1, HSPH1, HTR1D, HTRA3, HUNK, HYAL3, IARS1, IBSP, IER3, IER5L, IFI6, IFITM1, IFITM2, IFITM3, IFRD2, IFT56, IGF2, IGF2BP1, IGF2BP3, IGFBP1, IGFL1, IGFL2, IGFL4, IGFN1, IL11, IL13RA2, IL1A, IL1B, IL1RAP, IL1RN, IL20RA, IL23A, IL36R, IMPDH1, INHBA, INHBB, INHBE, INPP5D, INTS13, IPO4, IPO5, IQANK1, IQCH, IQGAP3, IRAK1, IRAK2, IRX2, IRX3, IRX5, ISM1, ISM2, ITGA11, ITGA2, ITGAX, ITGB8, ITGBL1, ITIH1, ITIH2, ITIH3, ITLN2, JADE3, JAG2, JPH1, JSRP1, KAT2A, KCNH8, KCNJ11, KCNJ14, KCNJ15, KCNK15, KCNK9, KCNN4, KCNQ1, KCNT1, KCP, KCTD14, KCTD16, KHDC4, KIAA1549, KIAA1549L, KIF12, KIF14, KIF18A, KIF18B, KIF20A, KIF21B, KIF23, KIF24, KIF26B, KIF2C, KIF4A, KIF9, KIFC1, KIFC2, KIFC3, KISS1, KLC3, KLHL17, KLHL29, KLHL31, KLHL32, KLHL35, KLK10, KLK11, KLK12, KLK6, KLK7, KLK8, KLRG2, KNDC1, KNSTRN, KNTC1, KPNA2, KREMEN2, KRT14, KRT15, KRT16, KRT17, KRT23, KRT40, KRT5, KRT6A, KRT6B, KRT7, KRT75, KRT80, KRTAP5-1, KYAT1, L1TD1, L3MBTL1, LAGE3, LAPTM4B, LARGE2, LAS1L, LBP, LBX2, LCN12, LCN15, LCN2, LDLRAD3, LEF1, LEMD1, LGR5, LGR6, LHFPL7, LIF, LIME1, LIMK1, LIPG, LMNB2, LMTK3, LOX, LOXL2, LPCAT1, LPO, LRATD2, LRFN4, LRP11, LRP8, LRRC10B, LRRC15, LRRC34, LRRC36, LRRC37A3, LRRC61, LRRC73, LRRC8E, LRRN1, LSM7, LTB4R, LTB4R2, LY6D, LY6E, LY6G6C, LY6G6D, LY6G6F-LY6G6D, LYAR, LYPD3, LYPD6B, LYZ, LZTS1, LZTS3, MACC1, MACROD1, MAD2L1, MAD2L2, MAGEA1, MAGEA11, MAGEA12, MAGEA3, MAGEA6, MAGEB17, MAK, MANEAL, MAP7D2, MAPK15, MARCHF9, MAT1A, MATCAP2, MATN3, MC1R, MCEMP1, MCIDAS, MCM10, MCM2, MCM3, MCM4, MCM7, MCM8, MCMDC2, MDFI, ME1, MEGF11, MEGF6, MELK, MELTF, MEST, MET, METTL1, METTL26, METTL27, MEX3A, MEX3D, MFAP2, MFSD12, MIA, MIF, MINAR1, MINDY4, MKI67, MLXIPL, MMP1, MMP10, MMP11, MMP12, MMP13, MMP14, MMP3, MMP7, MMP8, MMP9, MMS22L, MND1, MOCS3, MOK, MORC4, MORN3, MPIG6B, MPP3, MRGBP, MROH6, MRPL17, MRPS23, MRTO4, MSH5, MSI2, MSLN, MST1, MSX1, MSX2, MTBP, MTERF3, MTFR2, MTG2, MTHFD1L, MTHFD2, MUC16, MUC5AC, MUC6, MXRA5, MYADML2, MYBBP1A, MYBL2, MYC, MYCN, MYEOV, MYH7B, MYO7A, MYOM3, MYT1, MZT1, MZT2A, NAA10, NAA25, NACA2, NALF2, NANOS3, NANP, NAT10, NAT9, NBEAL2, NCAPD3, NCAPG, NCAPG2, NCAPH, NCR3LG1, NDUFAF8, NEB, NEBL, NECTIN4, NEIL3, NEK2, NEK5, NELFCD, NFE2, NFE2L3, NFXL1, NHS, NICOL1, NIFK, NKD1, NKD2, NKRF, NKX2-1, NKX6-3, NLE1, NMB, NME1, NMU, NMUR2, NOB1, NOC3L, NOC4L, NOD2, NOL6, NOLC1, NOP16, NOP2, NOP56, NOP58, NOTCH3, NOTUM, NOX4, NPC1L1, NPEPL1, NPFFR1, NPIPA5, NPIPB11, NPIPB15, NPIPB5, NPM2, NPM3, NPRL3, NPSR1, NPTX2, NPW, NQO1, NR0B2, NR2C2AP, NRCAM, NSDHL, NSMF, NSUN5, NT5DC2, NTHL1, NTMT1, NUDCD1, NUDT1, NUF2, NUFIP1, NUP155, NUP210, NUP58, NUP62CL, NUSAP1, NUTF2, NXF3, NXPH4, NXT1, OBSCN, OCA2, ODAM, ODC1, OGT, OLFM4, OLFML2B, OLR1, ONECUT2, ONECUT3, OPRD1, OR51E1, ORC1, ORC6, ORM1, ORM2, OSBPL3, OSM, OTUB2, OTUD6B, OTX1, OVGP1, OXGR1, OXTR, P3H1, P4HA3, PABPC1, PABPC1L, PABPC3, PACC1, PADI1, PADI3, PAEP, PAFAH1B3, PAH, PAICS, PALD1, PALM3, PAN3, PAQR4, PARPBP, PASK, PAX9, PAXX, PBX4, PCDHB9, PCDHGA1, PCED1A, PCID2, PCMTD2, PCNA, PCNX2, PCSK1, PCSK4, PCSK9, PDCD2L, PDCD5, PDE10A, PDF, PDIA2, PDPN, PDRG1, PDX1, PDZK1IP1, PERM1, PERP, PF4, PFDN2, PFDN4, PGAM5, PGC, PGF, PGGHG, PHACTR3, PHF19, PHGDH, PHKA1, PHLDA1, PHLDA2, PHYHIPL, PIERCE1, PIF1, PILRB, PIMREG, PIPOX, PITX1, PIWIL1, PKMYT1, PKP1, PLA2G2F, PLA2G3, PLA2G4D, PLAAT3, PLAGL2, PLAU, PLCB4, PLCG1, PLEKHB1, PLEKHG4, PLEKHG5, PLEKHN1, PLEKHS1, PLG, PLK1, PLOD3, PLPP2, PLPP4, PLPPR1, PLS3, PLXNA1, PLXNA3, PMAIP1, PMEPA1, PMFBP1, PNMA5, PNO1, PNPLA3, PNPT1, PODNL1, PODXL2, POGLUT2, POLB, POLD1, POLD2, POLE2, POLQ, POLR1B, POLR1C, POLR1D, POLR1G, POLR3G, POP1, POSTN, POU5F1B, POU6F2, PPA1, PPAT, PPBP, PPFIA4, PPIL1, PPM1H, PPM1J, PPM1N, PPP1R13L, PPP1R35, PPP2R2C, PPP2R3B, PPRC1, PRAME, PRC1, PRDX4, PRELID3A, PRKCG, PRKDC, PRMT1, PRMT3, PROCR, PROK2, PROSER1, PROX1, PRR11, PRR19, PRR22, PRR36, PRR4, PRR7, PRR9, PRRX1, PRSS1, PRSS2, PRSS21, PRSS22, PRSS33, PRSS51, PRSS53, PRSS56, PSAT1, PSMA7, PSMG1, PSMG3, PSMG4, PSPH, PSRC1, PTK7, PTP4A3, PTPN13, PTPRO, PTPRU, PTTG1, PUM3, PUS1, PUS7, PUSL1, PYCR1, PYCR3, QPCT, QPRT, QSOX2, QTGAL, R3HDML, RAB15, RAB36, RAB5IF, RAC3, RACGAP1, RAD18, RAD51AP1, RAD54B, RAD54L, RAE1, RAET1L, RAN, RANBP1, RANBP17, RANGAP1, RASAL1, RASGEF1A, RASGRF1, RASL10B, RASSF10, RBBP8NL, RBL1, RBM28, RBP1, RBP4, RCBTB1, RCC1, RCL1, RCN1, RCOR2, RDH16, RDM1, RECQL4, REG1A, REG1B, REG3A, REG4, RELL2, RELT, REM2, REN, REX1BD, RFC3, RFC4, RFWD3, RGL3, RGS16, RHBDF2, RHBDL1, RHCG, RHEBL1, RHOD, RHPN1, RIBC2, RIIAD1, RIN1, RIPK2, RIPPLY3, RNASEH2A, RNF182, RNF183, RNF208, RNF32, RNF39, RNF43, RNFT2, ROBO2, RPGRIP1L, RPL22L1, RPL36A, RPL8, RPN2, RPP40, RPS15, RPS2, RPS21, RPS6KL1, RPUSD1, RRM2, RRP1, RRP12, RRP9, RRS1, RTEL1, RTKN, RTKN2, RTL10, RTN4R, RTN4RL2, RUBCNL, RUMY1, RUNX1, RUVBL1, RUVBL2, S100A11, S100A2, S100A3, S100A9, S100P, SAA1, SAA2, SAA2-SAA4, SAC3D1, SACK1A, SACK1H, SALL4, SAMD10, SAPCD2, SAXO5, SBK1, SBSPON, SCARB1, SCARF2, SCD, SCLY, SCML1, SCUBE3, SCX, SEC14L2, SEMA3F, SEMG1, SERPINA10, SERPINA4, SERPINA7, SERPINB2, SERPINB5, SERPINB7, SERPINC1, SERPIND1, SERPINE1, SERPINE2, SERPINF2, SERPINH1, SETD6, SEZ6L2, SFRP4, SFTA2, SFTPB, SFXN3, SGIP1, SGO1, SH2D2A, SH3TC2, SHB, SHCBP1, SHH, SHISA2, SHLD1, SHMT2, SHROOM4, SIGLEC15, SIGMAR1, SIM2, SINHCAF, SIX1, SIX2, SIX4, SKA1, SKA3, SKAP1, SKP2, SLC11A1, SLC11A2, SLC12A2, SLC12A8, SLC13A3, SLC13A5, SLC14A1, SLC17A9, SLC19A1, SLC1A5, SLC1A7, SLC22A11, SLC22A15, SLC22A3, SLC22A31, SLC25A22, SLC25A27, SLC25A29, SLC25A32, SLC26A9, SLC27A5, SLC28A3, SLC29A1, SLC2A1, SLC2A12, SLC2A8, SLC30A2, SLC33A2, SLC34A2, SLC35D3, SLC35E4, SLC38A11, SLC38A3, SLC38A5, SLC39A10, SLC39A2, SLC3A2, SLC43A1, SLC4A11, SLC4A8, SLC52A2, SLC5A2, SLC5A6, SLC6A1, SLC6A14, SLC6A20, SLC6A6, SLC7A1, SLC7A11, SLC7A5, SLC7A6, SLC9A5, SLC9A7, SLCO1B3, SLCO4A1, SLCO5A1, SMKR1, SMOC1, SMOX, SMTNL2, SMYD5, SNAI1, SNCAIP, SND1, SNRPB, SNRPF, SNTB1, SOD3, SORD, SOX1, SOX12, SOX14, SOX2, SOX4, SOX9, SP5, SP6, SP8, SPACA3, SPARC, SPATA12, SPATA17, SPATA25, SPATA33, SPATA6L, SPC24, SPC25, SPDL1, SPHK1, SPIN3, SPIN4, SPINDOC, SPINK4, SPMIP1, SPNS2, SPNS3, SPOCD1, SPON2, SPP1, SPRED3, SPRR1A, SPRR1B, SPRR2A, SPRR2D, SPRR3, SPRY4, SPTBN2, SPTBN5, SQLE, SRCIN1, SRM, SRMS, SRPX2, SSBP4, SSC4D, SSTR5, STC1, STC2, STIL, STK31, STK32C, STMN3, STOX1, STPG4, STRA6, STRIP2, STX16, STX1A, STXBP1, STYXL2, SULF1, SULT1C2, SULT1E1, SULT2B1, SUSD3, SUV39H1, SUV39H2, SYCP2, SYN3, SYNE4, SYT12, SYT7, SYT8, SYTL1, TACC3, TACSTD2, TAF1A, TAF1D, TAFA5, TAMM41, TARBP1, TBC1D16, TBC1D24, TBC1D30, TBC1D31, TBX15, TBX18, TBX4, TBX6, TCAP, TCF3, TCF7, TCFL5, TCN1, TCOF1, TCP11, TDO2, TDRD1, TDRD5, TEAD4, TEDC2, TELO2, TERT, TESC, TEX10, TEX30, TF, TFAP2A, TFAP4, TFF1, TFF2, TFR2, TG, TGDS, TGFBI, TGIF1, TGIF2, TGM1, TGS1, TH, THBS2, THEM6, THUMPD2, THY1, TICRR, TIGD1, TIGD4, TIMELESS, TIMP1, TKT, TKTL1, TLCD1, TLCD3A, TLX1, TM4SF1, TM4SF4, TM7SF2, TMEM132A, TMEM147, TMEM151A, TMEM158, TMEM160, TMEM161A, TMEM178B, TMEM198, TMEM201, TMEM255B, TMEM41A, TMEM52, TMEM63A, TMEM67, TMEM74B, TMEM9, TMEM97, TMPRSS11E, TMPRSS13, TMPRSS3, TMPRSS5, TMTC4, TNFAIP6, TNFRSF10B, TNFRSF10C, TNFRSF11B, TNFRSF12A, TNFRSF19, TNFSF11, TNFSF15, TNFSF4, TNFSF9, TNNC2, TNNI3, TNNT1, TNNT2, TNS4, TOMM34, TONSL, TOP1MT, TOP2A, TP53RK, TP73, TPGS1, TPX2, TRAF5, TRAIP, TRAP1, TRAPPC5, TREM1, TREM2, TRIB3, TRIM28, TRIM29, TRIM54, TRIM59, TRIM7, TRIM71, TRIM72, TRIP13, TRIP6, TRMT1, TRMT6, TRNP1, TROAP, TRPM2, TRPV4, TRPV6, TSEN2, TSNARE1, TSPAN5, TSPEAR, TSPOAP1, TTC9, TTI1, TTK, TTLL4, TTN, TTR, TTYH3, TUBB3, TWIST1, TWNK, TXLNG, TXNRD3, TYRO3, UBD, UBE2C, UBE2S, UBE2T, UBE3D, UBTD1, UBXN11, UCHL3, UCKL1, UCN, UGGT2, UGT1A6, UGT2B4, UHRF1, ULBP1, ULBP2, ULBP3, UMODL1, UNC5A, UNC5CL, UNC93A, UPK3A, UPK3B, URB1, URB2, USPL1, UTP14A, UTP4, VARS1, VASH2, VCAN, VEGFA, VENTX, VGF, VMA21, VNN1, VSIG1, VSNL1, VSTM2L, VTN, VWA2, VWA5B1, VWCE, WDR12, WDR27, WDR4, WDR43, WDR54, WDR62, WDR72, WDR74, WDR75, WDR77, WDR90, WDR97, WFDC3, WFS1, WIF1, WNT11, WNT2, WNT3, WNT5A, WNT7B, WT1, XKR9, XKRX, XPNPEP3, XPO4, XPO5, XPOT, XRCC2, YAE1, YDJC, YTHDF1, YY2, ZBED2, ZBTB12, ZBTB20, ZC3H8, ZC3HAV1L, ZDHHC11, ZDHHC11B, ZDHHC9, ZFP69B, ZFPM1, ZGRF1, ZIC2, ZIC5, ZMIZ2, ZMYND15, ZMYND19, ZNF117, ZNF121, ZNF239, ZNF251, ZNF280B, ZNF280C, ZNF316, ZNF367, ZNF460, ZNF469, ZNF473, ZNF485, ZNF497, ZNF511, ZNF572, ZNF579, ZNF593, ZNF598, ZNF66, ZNF692, ZNF695, ZNF697, ZNF703, ZNF724, ZNF74, ZNF750, ZNF783, ZNF850, ZNF860, ZNG1F, ZNHIT2, ZP3, ZSWIM4
